Paper: PMC12245071
Source: Rummagene, which extracts columns of genes from supplementary tables. Genes are given as human symbols even where the study used another organism, and not in the table's order.

Column: SMSC-5-2400580-s001.pdf-0-Antibodies_used_for_memory_B_cells
Genes (18): CD19 CD38 CD4 CD44 CD69 CD80 CD8A IL17A IL2 IL4 IL5 IL7R ITGA1 ITGAE NT5E PDCD1LG2 SDC1 SELL
